Paper: PMC7105005
Gene lists read by software from the paper's tables and supplementary files (Rummagene). Names were converted to human gene symbols, whatever the organism studied; row order is not kept.

Column: main.nxml--NLRP_subfamily
Caption: well as several NLRPs, have been demonstrated to function as negative regulators of PRRs (**Table 1**)  Summary of Inhibitory Functions Mediated by Inflammasome Family MembersNLRP2NLRP4NLRP6/12NLRP11NLRP14NLRNLRX1NLRC3NLRC5
Genes (7): NLRP11, NLRC3, NLRP2, NLRC5, NLRP4, NLRX1, NLRP14
